Source: Rummagene, which extracts columns of genes from supplementary tables. Genes are given as human symbols even where the study used another organism, and not in the table's order.

Genes (278): ATP6V0B ID2 IFITM2 RPL8 PTGES3 PRDX1 SNRPD2 EIF3K HSP90AA1 ARPC3 SEC22B PHB2 COX7C PSMC1 RPL23A CNBP CXCL9 RPS9 NPTN NACA TXNIP RPS25 RPL35A SUB1 HLA-DPA1 SOD1 PPP1CC SRGN ERH LIPA CWC15 PSME1 CD52 RPL36 SEC61B ITGB2 NCOA4 HUWE1 RPL36AL RAP1B ALDOA GABARAP CD81 EIF4A3 PGK1 RPS6 RPLP1 RPL19 MIF RPL11 DEK TUBA1A IL10RA FXYD5 GLUL LAPTM4A SNRPG S100A11 RHOA LDHA ENO1 HSP90AB1 CD274 CCL2 IER2 RPS14 CFL1 RPL34 NPC2 RPL41 RPL37A PNRC1 KLF6 CD53 LCP1 LAP3 RPS15 RPS7 UQCRFS1 RPL15 BZW1 COXFA4 RAC2 DBI RPL27 ATF4 CCNI CMBL RPL38 SSR4 ANP32B CLIC1 ATP5F1B ACTB CTSS GZMB PPA1 ALOX5AP SLC25A3 HCLS1 NDUFV2 BTG1 NDUFA1 FTH1 DAZAP2 IL2RG PRF1 CSF2RB FCER1G RTN4 CCL24 ANXA2 SERPINA1 RPL14 RPL31 WARS1 S100A9 RPS24 CAPZA1 LYN GCH1 HSPA5 CCL8 GNLY SPCS1 EEF1A1 YWHAZ COX6A1 TPI1 PFDN5 FBL EMP3 CXCR4 HIF1A SET PABPC3 RPS28 TYROBP COX4I1 CD63 PFN1 BTF3 MORF4L1 GPX1 RPS4X PSMB3 LAPTM5 TXN YWHAQ RPS23 TIMP1 TMSB10 SDCBP HLA-DPB1 RPS16 EIF4G2 CD74 RPL22 RPL3 ATP1B3 PIM3 PTPRC LDHB ARHGDIB HLA-C COX8A UBB EEF1D MRFAP1 TRIM22 JTB HBB GAPDH PSAP CD3D GDI2 GSTO1 STARD7 ISCU PPIA PSMA1 YWHAB EIF4H ADAR CMTM6 EIF3D JUNB PLEK S100A4 SELL ARPC2 PPP1CB CCL4 TUBA1B SLC25A5 TMEM123 DDX21 CCR7 TAP1 RPS3 SAT1 TUBA1C RASSF5 CEBPB IFNG WDR82 VIM LASP1 NFKBIA GBP2 EEF2 LITAF IL1B RPL12 RPS15A PABPC1 RPS27A RPL7 DNAJA1 NUCLEOLIN XRCC6 IFITM1 KARS1 EIF1 GNG5 RPS21 RPS19 PLAC8 GNAS NAP1L1 DDOST MYL6 COX6C PTMA SH3BGRL3 PARK7 FAU OAZ1 ANXA5 HLA-DRA HINT1 TUBB HMGN2 RPL29 FBP1 RPLP0 SRP9 EIF3E COXFA4L3 RGS2 HMGN1 COX7A2 B2M PCBP1 SSR2 FTL LYZ ITM2B HLA-F GPX4 UBA52 RPS29 S100A8 ATP5MG CXCL10 ATP5F1A MTCH1 S100A6 HLA-DMB RPS17 RPL32 RPL10A RPS5 CCL5 LAMP1 RPL30 MSN PSMB1
Column: Table_1.XLSX-S_table_2-Supplementary_table_2_The_differentially_expressed_genes_DEGs; Table_1.XLSX-S_table_6-Supplementary_table_6_The_WGCNA_network
Caption: and 176 healthy controls was obtained through batch normalization for background correction (Figures 2A,B, **Supplementary Table 1**)  Click here for additional data file

Genes (218): CXCL9 RPS19 EEF1A1 COXFA4 WARS1 YWHAZ HSPA5 TXN DDX21 PGK1 CCR7 TUBA1C B2M RPL35A RPS6 CSF2RB RPS4X RASSF5 ENO1 RPS25 TUBA1B S100A4 HCLS1 HLA-DPB1 SERPINA1 SET CD63 PSMC1 TXNIP CXCL10 PRDX1 EIF4A3 HLA-DRA SOD1 RPL10A ATP5MG RPL34 TPI1 EIF3K FBP1 S100A9 RPS23 CTSS ADAR UBA52 ERH ALDOA RPL30 COX8A ATP5F1B LDHB GNAS MYL6 COX7C DEK CEBPB ANXA5 CAPZA1 HSP90AB1 RPL7 CD52 RPS14 RPL3 KLF6 RPS7 GSTO1 RPL11 NDUFA1 SNRPG RHOA COX4I1 NUCLEOLIN FAU NPC2 YWHAQ SRP9 RPS21 PSMA1 RPL15 CCL24 GNLY JUNB RPS15A SSR2 GBP2 ALOX5AP RPL19 BTF3 RPS15 TYROBP EIF1 PTGES3 S100A6 HUWE1 YWHAB CCL8 SRGN HSP90AA1 FTH1 PLAC8 CCL5 RPS5 SPCS1 ATP5F1A HIF1A COXFA4L3 PABPC1 TRIM22 RPL8 CWC15 NDUFV2 RPL32 LYN CD3D MIF GCH1 SNRPD2 TUBB RPL36 ARPC2 GAPDH TUBA1A UBB CD274 PSMB1 SSR4 RPS3 PSMB3 RPL12 IL2RG ACTB EIF4H RPS28 RPL36AL ATP6V0B PPP1CC IFITM1 RPS9 IL1B EIF3E SLC25A5 FCER1G XRCC6 LDHA HMGN1 LYZ CXCR4 SEC22B RPLP1 KARS1 NAP1L1 GPX1 CCL4 HLA-C IFNG PFDN5 PPP1CB RPL31 ANXA2 PPA1 IER2 RAC2 RPLP0 DNAJA1 EEF2 GDI2 COX6C NCOA4 CCL2 RPS27A SELL EIF4G2 RPS24 RPS16 RPL29 HLA-DPA1 RPL27 GNG5 TAP1 RPL14 FTL GPX4 COX7A2 OAZ1 PTPRC EEF1D RPL23A CNBP PSAP IFITM2 PRF1 GLUL CD53 PPIA PCBP1 RPS29 HINT1 PSME1 DDOST RPL38 LAPTM5 MSN RPL37A ITGB2 CFL1 PARK7 HLA-DMB LCP1 LAMP1 RPL41 HBB RPL22 RAP1B UQCRFS1 MORF4L1 NACA ATF4 RPS17
Column: Table_1.XLSX-S_table_5-Supplementary_table_5_The_PPI_network
Caption: and 176 healthy controls was obtained through batch normalization for background correction (Figures 2A,B, **Supplementary Table 1**)  Click here for additional data file

Genes (209): CCR7 RPS25 SEC61B SRP9 LDHB HLA-DMB ALDOA RPS28 RPL36 YWHAZ CD3D RPL7 NACA PSAP SNRPG HBB SRGN RPS5 HSP90AA1 IL1B CD53 CAPZA1 FTH1 HLA-F UQCRFS1 PABPC1 DBI UBA52 RPS9 PFN1 RPS15 ANXA2 SNRPD2 GDI2 NUCLEOLIN EIF3K COXFA4 RPL23A IFITM1 RPL37A LYZ RPS15A LAPTM5 RPS24 HLA-DPB1 FAU ITGB2 ATP5F1B S100A4 HCLS1 PTMA S100A11 EIF3D RPS19 SSR2 RTN4 FCER1G RPS29 SSR4 RPS16 WDR82 ENO1 SLC25A3 ACTB RPL41 LAPTM4A ATP5F1A PLEK HLA-DPA1 GNLY PABPC3 PSME1 RPL19 SLC25A5 HLA-C ARPC3 HINT1 IFNG RPS4X TRIM22 CXCL9 GAPDH ARHGDIB CD81 COX8A WARS1 TUBA1C RPL29 PPP1CC PRF1 HUWE1 TUBA1A CNBP RPL30 PFDN5 EEF2 RPL27 CCL2 CXCL10 EIF4H RPL34 RPS3 PPP1CB PLAC8 GNAS KARS1 PSMA1 MRFAP1 ANXA5 MIF RPS6 RPS23 ARPC2 CCL8 EIF3E TYROBP RPLP1 CSF2RB RAC2 RPL35A FTL DDX21 YWHAB EEF1A1 TUBB ATF4 TPI1 GBP2 HMGN1 GZMB RPL32 CEBPB RPL38 PPIA RPS17 UBB RPS14 COX6A1 CCL5 GSTO1 LCP1 COX6C RPL31 DDOST HIF1A SDCBP ATP5MG TUBA1B NDUFA1 RPL14 SELL RHOA NFKBIA SOD1 HSP90AB1 PPA1 GPX4 COX7C RPL11 RPL22 EEF1D IL2RG RPL15 RPS7 MSN HMGN2 LAMP1 PCBP1 EIF1 HLA-DRA CMTM6 YWHAQ RPL10A PRDX1 RPL8 CTSS CD52 FBL NDUFV2 JUNB RPLP0 IL10RA GNG5 PTPRC RPS21 HSPA5 RPL3 RPS27A CD274 OAZ1 ADAR RPL36AL EIF4A3 RAP1B TIMP1 S100A8 TAP1 COX7A2 PGK1 RPL12 BTF3 TMSB10 PSMC1 TXN PSMB1 SERPINA1 CD74 CXCR4 MORF4L1
Column: Table_1.XLSX-S_table_5-Unnamed_1
Caption: and 176 healthy controls was obtained through batch normalization for background correction (Figures 2A,B, **Supplementary Table 1**)  Click here for additional data file

Paper: PMC7744728
